Paper: PMC11756118
Gene lists read by software from the paper's tables and supplementary files (Rummagene). Names were converted to human gene symbols, whatever the organism studied; row order is not kept.

Column: 12885_2025_13520_MOESM1_ESM.xlsx-Sheet1-Table_S1_General_description_of_468_ESCC_specific_CTGs
Genes (449): C16orf86 SLFNL1 LRRC9 PIWIL1 TEX11 FOXN4 TPTE2 AURKA TGM7 PLAC8L1 MAGEB3 LRRC52 VCX2 ERICH6 IQCJ LRGUK TTC16 TRIM71 OBP2B CFAP92 SLC1A6 PPP3R2 CABYR CHODL ODF2 PRR23C TSKS H3-4 SOHLH1 AKAP14 GTSF1 NAA11 SPAG6 MAGEA4 NBPF6 ZCWPW1 TXNDC2 MAGEB6 TACC3 H2BC1 GPR55 TEX55 CCDC185 C16orf78 CCNA1 TBL2 MMP20 KIF24 HTR7 CIMAP1D GTSF1L KIAA1210 IGF2BP1 MS4A14 ROPN1 MYT1 CCDC34 DIAPH3 STARD6 CBX2 CBY2 DEPDC1 CDCA8 PRR19 TEX38 PRND DYNLT2 CCDC150 TGIF2LY FRMPD1 FNDC11 MS4A6E SLCO6A1 ADCY10 SPANXA2 PFN3 SPANXC POTEC PLK1 ABHD1 HORMAD1 TPD52L3 AUNIP RPA4 SOX30 OPRM1 DCAF8L1 KIF18A ROPN1B NUF2 RPL39L H2BW1 FEZF1 TRIM49 CDCA5 PRSS58 DRC5 PRSS54 CFAP53 CPXCR1 GDF9 REXO5 MAGEB10 AZIN2 KLF17 SSX3 H2AC1 OIP5 TFDP3 FAM24A ZMYND15 STAG3 PKMYT1 SMC1B PPM1J GINS1 C1orf146 HJURP CENPH OR4K1 LRRC27 HORMAD2 BTG4 CLPB PAGE2B LIN28B FBXO47 PPEF1 SYCE1L OR4N4 TMEM31 CCDC54 DEUP1 PRDM7 DNAH8 NOS2 ZIC5 H1-8 GAGE2A DMRT1 C12orf42 ZNF165 OR8B12 IL13RA2 OR14J1 C6orf52 SLC9C1 NLRP7 PXT1 RNF212B FBXO39 ACTL8 CATSPER1 LRTM3 CTCFL YBX2 C9orf153 MAGEA8 FAM47B SYCP1 TDRD6 SPATA9 KIF2C DUSP21 ACTRT3 OR8A1 TPX2 NLRP8 C19orf84 BOLL CIMIP2C FBXO43 RNF17 GAB4 CFAP141 ASZ1 DAW1 SRSF12 NUTM1 SPATS1 C5orf58 OTOA RPGRIP1 TCP10L ITPRIPL1 POTED KNL1 C22orf42 ARHGAP28 TRIML1 CIB3 DYDC1 MND1 TEX30 MAGEA11 VCX3B MAGEA10 WFDC6 CDKN3 MORC1 HSF2BP IRGC SPATA16 MAGEC1 SSX2IP C1orf167 CNBD2 CDC25C C16orf95 DDIAS PRPS1L1 C9orf43 C7orf33 LRRC63 TRIML2 SPATA17 SYCE2 CCDC179 CCDC182 TEX29 POM121L2 FKBP6 HDGFL1 C5orf47 LDHAL6A SPATC1 TEX19 FBXO15 ANKRD7 SYCP2 NEK2 MEX3B LRRIQ3 KIF15 CDRT15 PIAS2 CCDC15 ZBTB32 DRC7 CKS2 MAGEB2 DMP1 MAGEC2 MYBL2 L1TD1 SULT6B1 TDRD5 PLK4 SPACA7 EID3 MAGEA6 ARL13A HROB SPMIP9 PCP2 MAGEA1 DMBX1 SGO1 FHAD1 TMPRSS7 ASF1B KPNA2 DEFB119 AGBL5 FREY1 TMEM270 POM121L12 PATE2 OR6B1 AKR1E2 BUB1 TSSK6 IQUB HEATR4 ZNF705G GABRR1 TOP2A CFAP57 RGSL1 CDC45 OR4M1 XKR9 OR10D3 HMMR CDC25A FANCD2OS PRAME DYRK3 KLHL35 PRR23E DCAF4L2 BRDT TERB1 SPAM1 FAM81B TXNDC8 CDKL4 CAGE1 CNGA2 RAB41 ATP8B3 OR56A3 SPANXN5 CCNB2 AXDND1 TRIP13 CSH2 SPDYA POTEB CIMIP6 EXD1 EME1 LRWD1 ACSBG2 HERC5 IL21 HENMT1 IZUMO2 FAM181A CFAP96 PRDM13 EBLN1 MTNR1B ARGFX TTLL2 OR4M2B DBF4 DEFB134 SPACA5 WFDC3 DDX25 POU4F1 SCP2D1 GARIN1B DEFB126 BSPH1 SPATA31F1 TSSK1B TROAP EFCAB10 OR56A4 KDM4D PTTG1 STK31 C12orf60 CCDC157 TAF7L CFAP58 RBM46 H1-7 RAD51 LEMD1 TSPY10 PSORS1C1 BRIP1 SPATA33 FAM133A DKKL1 ZNRF4 AIPL1 C5orf52 CFAP100 GAGE1 CFAP43 ARMC12 SAMD15 SYNGR4 RIBC2 GOLGA6D MCMDC2 GARIN2 FATE1 CTAG1B DTL SIRPD COX7B2 GUCY2F ALLC CABLES2 ORC6 ADAM7 NEUROG2 MOV10L1 ADAM30 BPIFA3 SSX1 H1-6 PLAC1 MS4A18 LYLDT1 CCDC83 LRRC73 LOXHD1 LRRC71 ZDHHC19 PNLDC1 DNAJC5B HHIPL2 RBMXL2 ADAM32 DDX20 TTK ATP1A4 NT5C1B SGO2 RNF148 GSC2 DNAAF1 RSPH6A DLGAP5 SYCE3 PBK SAXO5 OR56A1 MLF1 PRDM14 TESMIN LRRIQ4 COX6B2 SUN3 MTFR2 LYZL2 SLC22A16 SLC6A2 LIPJ C10orf67 CT83 SSMEM1 LDHC CLSPN ACRV1 BCL2L14 TMEM239 SDK2 TEX46 FSIP2 PRSS21 CCDC38 PLSCR2 ADAMTS20 ACTL7A CYLC2 CCDC42 OR2J2 RNASE11 MYCBPAP ROPN1L TRIM43 C10orf120

Column: 12885_2025_13520_MOESM1_ESM.xlsx-Sheet1-Unnamed_1
Genes (468): AZIN2 CCDC185 SIRPD CSH2 GARIN2 ZNF165 EBLN1 CDC25C ADAM32 MAGEA10 NXF2B TSKS H2AC1 PNLDC1 MORC1 PRPS1L1 C10orf120 CDC25A POM121L12 DRC7 GAGE1 STARD6 DYDC1 CTCFL DNAJC5B OR14J1 C12orf60 C5orf47 SPATC1 RAB41 FKBP6 RIBC2 MMP20 LIN28B AKAP14 TMEM31 TSPY10 DDIAS RDM1 DIAPH3 TTLL2 FBXO43 FAM47B RNF17 HSPB9 GARIN1B DEFB119 MAGEA2 SPANXN2 HDGFL1 OR4M2 CDCA8 CPXCR1 SPAG6 AURKA GTSF1L TRIML1 KIF15 LRRIQ3 MAGEB6 CCNB2 MND1 ROPN1L POTED MAGEA8 SLC22A16 KIAA1210 OR6B1 GINS1 LRRC63 EFCAB10 TSSK6 CLSPN H1-8 L1TD1 ADAMTS20 PKMYT1 ADAM7 SAMD15 DMP1 RPL39L SPACA7 SUN3 PXT1 CIMIP6 RNASE11 PRR19 ATP1A4 SULT6B1 HHIPL2 ROPN1B DNAH8 OR10D3 LRRIQ4 IGF2BP1 TFDP3 FNDC11 KNL1 GAB4 IZUMO2 PATE2 MS4A18 RPGRIP1 TPD52L3 TPX2 PFN3 C1orf146 H1-6 ALLC CATSPER1 MEX3B POM121L2 BCL2L14 DCAF8L1 BTG4 C9orf43 CCDC157 HMMR BOLL CFAP53 CHODL POTEB OR8A1 ZMYND15 XKR9 CDKL4 EID3 TTC16 SYCE1L NEUROG2 CBX2 MLF1 SPATS1 FAM24A MAGEA4 C16orf86 C6orf52 CTAG1B TCP10L KPNA2 C9orf153 PRAME PPM1J OR4M1 NLRP8 ARMC12 CNGA2 OR2J2 PPP3R2 TRIP13 NOS2 PLK4 SCP2D1 SPANXN5 AXDND1 H2BC1 C22orf42 CFAP141 DYRK3 HORMAD2 CAGE1 NAA11 TEX55 NEK2 TXNDC8 MYBL2 HROB LOXHD1 PBK CCDC15 H2BC3 C5orf58 FANCD2OS POTEC DDX20 MCMDC2 CIMAP1D PIWIL1 TGM7 OR8B12 TRIM49 TESMIN SAXO5 GOLGA6D SYCP1 ITPRIPL1 H1-7 GPR55 IQCJ OR56A4 CDRT15 KDM4D FHAD1 LEMD1 TEX19 TMEM270 CYLC2 PRND POU4F1 MS4A6E MAGEB2 C19orf84 DBF4 DLGAP5 HEATR4 PAGE2B SPATA33 ANKRD7 SPATA9 CFAP57 LIPJ OR4K1 AUNIP DEPDC1 SGO1 MYCBPAP AKR1E2 DKKL1 FRMPD1 TXNDC2 CCDC42 GTSF1 SPACA5 TEX38 SDK2 DEFB126 RSPH6A TPTE2 COX7B2 ZBTB32 ARL13A DNAAF1 PRR23E DMBX1 SYCE2 ATP8B3 SPATA16 CENPH PPEF1 GABRR1 BRIP1 SPAM1 LDHC ACTL8 FAM181A SLC9C1 SLC1A6 LDHAL6A WFDC3 LYZL2 PRR23C SOCS7 CFAP96 SSX3 IQUB CCDC182 GSC2 RBMXL2 SSX2IP CCDC150 SPANXC SYNGR4 TERB1 CCDC83 KLF17 KLHL35 SLC6A2 TGIF2LY AIPL1 TRIM71 DDX25 TSSK1B OPRM1 ARHGAP28 CDCA5 LRTM3 PLAC8L1 LRRC73 FBXO47 OR56A1 LRGUK TCP11X2 C12orf42 PLSCR2 CCDC34 C7orf33 ADCY10 NBPF6 BPIFA3 MAGEB3 MAGEC2 MOV10L1 GAGE2A LRRC27 SYCP2 MS4A14 LYZL6 OR56A3 DUSP21 DMRT1 CBY2 HSF2BP C16orf78 ARGFX SPDYA REXO5 GUCY2F CDKN3 CCDC179 MAGEC1 OR8B3 PIAS2 OR4N4 LRRC9 MAGEA9 NT5C1B CABLES2 OIP5 ASF1B FREY1 NUTM1 ZNF705G SPMAP1 TACC3 DEFB134 TAF7L TRIM43 GDF9 PTTG1 YBX2 PRSS54 HTR7 FBXO15 CFAP43 ABHD1 SSX1 CIB3 DEUP1 ZIC5 LRRC52 IL21 KIF24 SPMIP9 CCDC38 CFAP92 TTK FEZF1 TDRD5 HERC5 TEX30 OR8B2 KIF18A PSORS1C1 ORC6 SGO2 C5orf52 ASZ1 TMEM239 PCP2 DCAF4L2 PRSS58 PRSS21 SPATA17 VCX3B FSIP2 ODF2 CNBD2 STAG3 HENMT1 KIF2C SMC1B SLFNL1 MAGEA11 CFAP58 MYT1 EXD1 ACTL7A TDRD6 RPA4 IRGC CCNA1 ACTRT3 LYLDT1 WFDC6 C17orf78 SSMEM1 CABYR MTNR1B BUB1 PGBDF SSX4B ZDHHC19 DRC5 TEX11 OTOA RAD51 ZCWPW1 FOXN4 RGSL1 SYCE3 AGBL5 KRTAP10-7 ADAM30 CDC45 ROPN1 IL13RA2 RNF148 ACSBG2 ZNRF4 HORMAD1 MTFR2 DAW1 CKS2 LRWD1 MAGEA1 TRIML2 DYNLT2 COX6B2 RBM46 TEX29 EME1 SRSF12 BRDT ACRV1 SPATA31F1 CCDC54 MAGEA6 TROAP CT83 TOP2A NUF2 TMPRSS7 CLPB PLK1 SOHLH1 RNF212B SPANXA2 FATE1 C10orf67 H2BW1 SPANXB1 CFAP100 OBP2B FAM133A C1orf167 STK31 MAGEB10 SSX2B LRRC71 FBXO39 PRDM14 C16orf95 NLRP7 BSPH1 PLAC1 SLCO6A1 PRDM7 TEX46 DTL PRDM13 FAM81B SOX30 CIMIP2C ERICH6 HJURP TBL2 H3-4 VCX2

Column: 12885_2025_13520_MOESM4_ESM.xlsx-Sheet2-Table_S4_The_univariate_and_multivariate_COX_regression_analysis_of_the_five_CTGs_in_the_PPMESCC_model; 12885_2025_13520_MOESM4_ESM.xlsx-Sheet2-Unnamed_4
Genes (5): CDC25A HSPB9 HENMT1 HSF2BP SULT6B1
